Paper: PMC11550886
Gene lists read by software from the paper's tables and supplementary files (Rummagene). Names were converted to human gene symbols, whatever the organism studied; row order is not kept.

Column: ajpcell.00391.2023.nxml-Table_2-Gene
Genes (21): ACTA2 C2CD4B CCL2 CNN1 COL1A1 COL3A1 CSF2 CXCL1 CXCL2 CXCL3 EGR1 FOS HMBS ITGA1 ITGA5 ITGAV ITGB1 ITGB3 JUNB NFKBIA ZFP36
